Source: Rummagene, which extracts columns of genes from supplementary tables. Genes are given as human symbols even where the study used another organism, and not in the table's order.

Genes (7): MET ALK RET ROS1 EGFR BRAF KRAS
Column: 41746_2025_1977_MOESM2_ESM.xlsx-Data_S1-Unnamed_12

Paper: PMC12504733
